Source: Rummagene, which extracts columns of genes from supplementary tables. Genes are given as human symbols even where the study used another organism, and not in the table's order.

Genes (547): AASDHPPT ABCC9 ABO ACP5 ACTA2 ADCY6 ADD2 AGO2 AGO3 AGRN AHSG AIF1 AIFM1 ALB ALDOB ALOX12 ALOX15 ALPK1 AMBP AMIGO1 AMIGO2 ANGPTL4 ANXA1 AP3D1 APBB1 APCS APLP2 APOA2 APOA4 APOC2 APOC3 APOH AQP4 ARFIP2 ARG1 ARHGAP17 ARHGAP24 ARHGEF11 ARHGEF3 ARL2 ARRB1 ASAH1 ASL ASPH ATG7 ATL3 ATP2A2 ATXN3 B4GALT5 BAG3 BBS4 BBS5 BCL2L1 BCL2L12 BCL2L14 BCL2L15 BHMT BOC BPHL BTG2 C1QA C1QB C1QC C2 C5 CA4 CA5B CACNA2D1 CADM3 CALM3 CASP4 CCDC80 CCL11 CCL16 CCL2 CCL8 CCN5 CCR7 CD14 CD300LG CD302 CD40 CD44 CD55 CD83 CD86 CDC42EP4 CDH1 CDH11 CDH13 CDH2 CDK5 CDKN1C CDR2 CES1 CFB CFH CFLAR CFP CHRAC1 CIB4 CITED1 CKAP4 CKS1B CLDN10 CLDN5 CLEC14A COL11A1 COL12A1 COL13A1 COL18A1 COL1A1 COL1A2 COL3A1 COL4A2 COL4A4 COL4A5 COMMD1 COMMD4 COMMD5 COPG2 COQ6 CP CPB2 CPS1 CPXM2 CRIM1 CRISPLD2 CRTAP CRYAB CSPG5 CSPP1 CTSL CXCL10 CXCL2 CXCL6 CYP19A1 CYP2C19 CYP2E1 CYP39A1 DAXX DCHS1 DDX19B DERL1 DHCR7 DHFR DHRS4 DKK1 DLAT DMGDH DNAJA1 DNAJB6 DNAJC19 DNASE1L3 DNASE2 DPP4 DUSP12 ECHDC1 EDNRA EEPD1 EFEMP1 EGFL7 EGFLAM EIF2AK2 EIF2AK3 EIF4E3 EIF4ENIF1 EIF6 ELANE ELAVL2 ELK3 ELK4 EMCN EMD ENPP2 ENTPD4 EPHA4 EVI2B EXOSC1 F2RL1 F9 FABP1 FABP3 FABP4 FAM107B FAM32A FBLN5 FBP1 FCER1G FCGR1A FCGR3A FCGRT FEZ1 FGA FGB FGD2 FGFR2 FGG FGL1 FHL3 FKBP1A FKBP5 FLNA FLOT1 FLRT3 FMOD FRS2 FST GADD45B GAK GALNT1 GALNT16 GALT GAPDH GC GHR GLRX GLUL GMDS GMEB2 GNMT GPLD1 GPR158 GSTA2 GSTP1 GTPBP1 HAX1 HBEGF HCLS1 HECTD3 HERC2 HES1 HEXB HEXD HEXIM2 HIPK1 HK2 HMBS HMCN1 HP HPX HSD17B1 HSD17B13 HSPA4 HSPG2 IBSP IFI6 IFIH1 IGFBP7 IGLL1 IGSF10 IL10 IL18BP IL1A IL1B IL1R2 IL1RN IL20RB IL6 INSL3 IRF1 IRF3 IRF5 IRF6 IRF7 IRF8 IRF9 ISG15 ISLR ITIH1 ITIH2 IVD JAG1 JAG2 JAM2 KCTD10 KDR KIF27 KIF3B KIT KLHDC3 KRT10 KRT8 LAMA4 LAMP2 LDHB LGALS1 LGALS3BP LITAF LMAN2L LMTK1 LONRF3 LOXL1 LRFN5 LRP4 LRRK1 LY6E LY6G6C LY96 MAP1A MAP1B MCAM MCM3AP MCM5 MCOLN1 MCPH1 MED11 MED18 MEP1B MEST MFAP2 MFAP4 MGRN1 MIA MICAL2 MID1IP1 MLLT1 MMP11 MOBP MPC1 MPZL1 MRC2 MRPL48 MRPS26 MSRA MSRB2 MST1R MSTN MT3 MTSS1 MUC13 MVB12A MX1 MX2 MXRA8 MYLK MYOC MYOM2 NCF2 NCKAP5 NDUFB10 NES NEXN NFKBIL1 NICN1 NLGN3 NLRX1 NMI NOD1 NOS2 NOTCH4 NPNT NPTN NR4A1 NR4A2 NR4A3 NRBP2 NTRK2 NUPR1 ODF2 OGN OPTN ORM1 OSMR PAH PAN3 PAPOLG PCDHGA8 PCDHGB4 PCDHGC3 PCK1 PCM1 PDIA2 PDK4 PEAR1 PECAM1 PEMT PFKM PGF PGM5 PHYKPL PID1 PIGR PKIG PLA1A PLBD1 PLD1 PLG POLR1A POU1F1 PRELP PRKCD PRL PRLR PRSS22 PRSS8 PSENEN PTGDS PTGER2 PTGER4 PTPRD PTPRS PTX3 PYCARD RASGRP1 RBM15B RBP4 RELN REPIN1 RGL2 RIGI RIN2 RNASE6 ROBO1 ROBO4 RPIA RPL21 RPS15A RPS8 RSAD2 RSF1 S100A12 S100A4 S100A9 S1PR3 SAMM50 SCARA5 SCRG1 SDC2 SELENOT SELL SELP SEMA5A SEPHS1 SERPINA1 SERPINA11 SERPINA3 SERPINA5 SERPING1 SFRP2 SFXN3 SGCE SHISA2 SHISA3 SHISA5 SIAE SIGLEC1 SIGLEC10 SIGLEC14 SIRPA SIVA1 SIX1 SLC16A1 SLC16A10 SLC16A3 SLC20A1 SLC28A1 SLC35F5 SLC38A2 SMAD5 SMPD4 SMPDL3A SMPDL3B SNX18 SOAT1 SOCS1 SOCS2 SOX18 SP140 SPART SPHK1 SPHK2 SPON1 SPON2 SPP1 SPP2 SSX2IP STAB1 STARD6 STAT1 STAT2 STAT5A STK17A STK26 STX5 STXBP3 SULT1C3 SULT2A1 SUPT4H1 SUPV3L1 SYTL1 TACC2 TACR3 TACSTD2 TALDO1 TAMALIN TAP1 TCN1 TDO2 TEK TENT5C TF TGFB1I1 TGFB2 TGFBR1 TGM2 TIMD4 TIMP4 TINAGL1 TNF TNFAIP6 TNFRSF1A TNFSF13B TNXB TPM2 TREX1 TRIB2 TRIM2 TRIM45 TRIP12 TSPAN15 TSPAN2 TSPAN6 TST TTR TUBB TUBB6 TYRO3 UCKL1 USP18 USP20 USP25 UTP4 VCAN VCPIP1 VTN VWA1 WDR74 WNK1 WNT2B WRNIP1 XAF1 YARS1 YWHAE ZFYVE26 ZNF142 ZWILCH
Column: pone.0080219.s001.docx-0-Gene_name
Caption: traits or differentially expressed in high and low fertility individuals in different mammalian species (**Table S1**)  List of Candidate genes liked with fertility obtained from literature review and their relative genomic position. (DOCX)  Click here for additional data file

Genes (5): ATP2B1 CCER1 DUSP6 EPYC POC1B
Column: pone.0080219.nxml--Unnamed_3
Caption: CI , DFS and ANG. Five genes are located within 1Mbp of this SNP (**Table 4**)  Name, Ensembl ID and position of the five genes located within 1Mbp upstream and 1Mbp downstream marker BTA-27242-no-rs. Gene names and positions in human are also indicatedDUSP6POC1BATP2B1C12orf12EPYC

Paper: PMC3827211
